Gene lists read by software from the paper's tables and supplementary files (Rummagene). Names were converted to human gene symbols, whatever the organism studied; row order is not kept.

Genes (1854): A1BG, A1CF, A2M, AADAC, AAK1, ABAT, ABCA1, ABCB1, ABCC3, ABHD14A-ACY1, ABHD17A, ABHD4, ABI3, ABLIM3, ABRACL, ACAA2, ACADM, ACADSB, ACADVL, ACAT1, ACOX1, ACP5, ACSL1, ACSM2A, ACSM5, ACTB, ACTG1, ACTN1, ACTN4, ACTR2, ACTR3, ADAM8, ADAMTS4, ADAMTS9, ADAR, ADD1, ADGRE5, ADGRF5, ADGRG1, ADGRG6, ADGRL2, ADGRL4, ADH1A, ADH1B, ADH4, ADH6, ADI1, ADM, AFDN, AFF4, AFM, AGO2, AGT, AGTPBP1, AGXT, AHNAK, AHR, AHSG, AIF1, AIG1, AK3, AK4, AKAP12, AKAP13, AKNA, AKR1C1, AKR1C2, AKR1C4, AKR1D1, AKR7A3, ALAD, ALAS1, ALB, ALCAM, ALDH1A1, ALDH1L1, ALDH2, ALDH3A2, ALDH4A1, ALDH6A1, ALDH7A1, ALDH8A1, ALDOB, ALOX5AP, AMBP, AMOTL2, AMZ2, ANG, ANGPTL3, ANGPTL4, ANKRD12, ANKRD44, ANKS1A, ANP32A, ANP32E, ANPEP, ANXA2, ANXA4, ANXA5, ANXA6, AOAH, AOX1, AP3S1, AP4B1, APBB1IP, APCS, APLP2, APMAP, APOA1, APOA2, APOA5, APOB, APOBEC3C, APOBEC3G, APOBR, APOC1, APOC3, APOC4, APOE, APOF, APOH, APOL1, APOL6, APOLD1, APOM, APP, APRT, AQP1, AQP3, AQP9, AR, ARAP2, AREG, ARF6, ARG1, ARHGAP15, ARHGAP25, ARHGAP29, ARHGAP30, ARHGAP4, ARHGAP45, ARHGAP5, ARHGAP9, ARHGDIB, ARHGEF1, ARHGEF12, ARHGEF26, ARHGEF3, ARID1A, ARID4B, ARK2C, ARL4C, ARL6IP1, ARL6IP5, ARPC1B, ARPC2, ARPC4, ARPC5L, ART4, ASAP1, ASGR1, ASGR2, ASL, ASS1, ASXL2, ATF3, ATF5, ATF7IP, ATM, ATP13A3, ATP1A1, ATP1B1, ATP2A3, ATP2B4, ATP5F1E, ATP5MC2, ATP5PD, ATP5PF, ATP8A1, ATRX, AUTS2, AZGP1, B2M, B3GNT7, BAAT, BACE2, BAG3, BAIAP2, BAZ2A, BBX, BCHE, BCL11B, BCLAF1, BEX3, BHLHE40, BHMT, BHMT2, BICC1, BIN2, BIRC6, BKGD, BLVRB, BNC2, BNIP3, BPTF, BRD10, BRD2, BRI3, BTG1, BTG2, BTN3A1, BTNL9, BUB3, C11orf96, C16orf54, C1QA, C1QB, C1QC, C1QTNF1, C1R, C1RL, C1S, C2, C3, C4BPA, C4BPB, C5, C5AR1, C5AR2, C6, C7, C8A, C8B, C9, C9orf78, CA2, CACYBP, CALD1, CALM1, CALM3, CALU, CAMK2N1, CAP1, CAPN15, CAPZA1, CAPZA2, CAPZB, CARD11, CASP4, CASP8, CAT, CAV1, CAV2, CAVIN1, CAVIN2, CBFB, CBLB, CBR1, CBX4, CCDC50, CCDC69, CCDC88A, CCDC88B, CCDC88C, CCL21, CCL3L3, CCL4, CCL4L2, CCL5, CCN1, CCN2, CCND1, CCND2, CCND3, CCNH, CCNI, CCR5, CCSER2, CD14, CD151, CD160, CD163, CD2, CD226, CD24, CD244, CD247, CD36, CD37, CD38, CD3D, CD3E, CD4, CD44, CD47, CD48, CD52, CD53, CD59, CD6, CD69, CD7, CD82, CD8A, CD8B, CD9, CD93, CD96, CDC42, CDC42BPA, CDC42BPB, CDC42EP1, CDC42EP4, CDC42SE1, CDC42SE2, CDH1, CDH5, CDHR1, CDK5R1, CDKN1A, CDKN1B, CDO1, CDYL, CEBPB, CELF2, CEP126, CEP170, CEP350, CEP78, CEP85L, CES1, CES2, CFB, CFH, CFHR1, CFHR3, CFHR4, CFI, CFL1, CFL2, CFLAR, CGGBP1, CHCHD10, CHD2, CHD3, CHD7, CHP1, CHST11, CHST12, CHST2, CHST4, CIRBP, CITED4, CKLF, CLASP1, CLDN1, CLDND1, CLEC14A, CLEC1B, CLEC2B, CLEC2D, CLEC4G, CLEC4M, CLIC1, CLK1, CLMN, CLU, CMBL, CMC1, CMTM3, CNKSR3, CNN3, CNOT6L, CNTLN, COBLL1, COG2, COL18A1, COL27A1, COL4A1, COL4A2, COLQ, COMT, COPRS, CORO1A, COXFA4, CP, CPB2, CPEB4, CPM, CPN2, CPNE1, CPS1, CRAMP1, CREBRF, CREG1, CREM, CRHBP, CRIM1, CRIP2, CRK, CRLF3, CRP, CRTAM, CRTAP, CRTC3, CRYL1, CRYZ, CSDE1, CSF1R, CSK, CSNK1D, CST3, CST7, CTBP1, CTCF, CTNNA1, CTNND1, CTSB, CTSC, CTSD, CTSH, CTSL, CTSW, CUL3, CWF19L2, CX3CR1, CXADR, CXCL1, CXCL16, CXCL6, CXCL8, CXCR4, CXCR6, CYB5A, CYBB, CYCS, CYFIP1, CYFIP2, CYLD, CYP1A2, CYP27A1, CYP2A13, CYP2B6, CYP2C19, CYP2C8, CYP2C9, CYP2D6, CYP2E1, CYP3A4, CYP3A5, CYP3A7-CYP3A51P, CYP4A11, CYP4F3, CYP8B1, CYRIB, CYTH1, CYTIP, DAAM1, DAB2, DAXX, DCAF5, DCAF7, DCXR, DDAH1, DDHD1, DDX17, DDX21, DDX24, DDX3X, DDX3Y, DDX5, DDX6, DECR1, DEF6, DEFB1, DEK, DENND1C, DENND2D, DEPP1, DGKA, DGKD, DGKZ, DHCR24, DHRS3, DHTKD1, DIP2A, DLC1, DNAJB1, DNAJB14, DNAJB6, DNAJC1, DNASE1L3, DNM2, DNMT1, DOCK10, DOCK2, DOCK8, DPP8, DPP9, DPYS, DPYSL2, DR1, DSP, DST, DSTN, DUSP2, DUSP6, DYNC1I2, DYRK1A, DYRK2, E2F3, EAF1, ECE1, ECH1, ECHDC2, ECHS1, EDN1, EDNRB, EEF1A1, EEF1B2, EEF1D, EEF2, EFHD2, EFNA1, EFNB2, EGFL7, EGFR, EGR1, EHD1, EHHADH, EIF1, EIF3D, EIF3F, EIF3G, EIF3H, EIF4A2, EIF4B, EIF4G2, ELF1, ELF3, ELF4, ELL2, ELOVL5, ELOVL6, EMB, EMCN, EMP1, EMP2, ENG, ENSA, EOMES, EPAS1, EPB41L2, EPC1, EPHX1, EPHX2, ERAP2, ERBB3, ERBIN, ERG, ERN1, ERRFI1, ESAM, ESD, ESYT2, ETFB, ETS1, ETS2, EVI2A, EVI2B, EVL, F12, F2, F5, F8, F9, FABP1, FAM107A, FAM107B, FAM171A1, FAM177A1, FAM53B, FASLG, FAU, FAXDC2, FBL, FBP1, FBXO33, FCER1G, FCGR2A, FCGR2B, FCGR3A, FCGRT, FCMR, FCN2, FCN3, FCRL3, FCRL6, FERMT2, FGA, FGB, FGD3, FGD4, FGFBP2, FGFR1, FGFR2, FGG, FGL1, FGL2, FGR, FILIP1, FILIP1L, FKBP11, FKBP1A, FKBP5, FLI1, FLNA, FLNB, FLT1, FLT4, FMNL1, FMO3, FMO5, FN1, FNBP1, FNIP2, FOS, FOSB, FOXN3, FOXO1, FOXO3, FOXP1, FRMD4A, FRMD4B, FSCN1, FST, FTCD, FTH1, FTL, FXYD6, FYB1, FYN, FZD4, G3BP1, G3BP2, G6PC1, G6PD, GAB3, GADD45A, GADD45B, GADD45G, GALNT10, GALNT15, GAMT, GARRE1, GATA3, GATA4, GATAD2A, GATM, GBA3, GBP1, GBP2, GBP5, GC, GCSH, GDF15, GFOD1, GGH, GGNBP2, GHR, GIMAP1, GIMAP2, GIMAP4, GIMAP6, GIMAP7, GJB1, GLCCI1, GLIPR1, GLUD1, GLUL, GLYAT, GLYATL1, GMFG, GNA11, GNA13, GNE, GNG11, GNG12, GNG2, GNG5, GNLY, GNPTAB, GOLGA8B, GOLGB1, GOT1, GPATCH8, GPBP1, GPR171, GPR183, GPR65, GPR82, GPRIN3, GPT2, GPX1, GPX3, GPX4, GRB10, GRHPR, GRINA, GRK2, GRN, GSAP, GSN, GSTA1, GSTA2, GSTO1, GSTP1, GYG1, GYPC, GYS2, GZMA, GZMB, GZMH, GZMK, GZMM, H1-0, H2AZ1, H3-3A, H3-3B, H4C3, HAAO, HABP2, HADHB, HAL, HAMP, HAO1, HAO2, HBA1, HBA2, HBB, HBEGF, HCLS1, HCST, HDDC2, HDGF, HDLBP, HECA, HEG1, HELB, HELZ, HERPUD1, HERPUD2, HES1, HEXIM1, HGD, HIF1A, HIPK1, HIPK2, HLA-A, HLA-B, HLA-C, HLA-DPA1, HLA-DPB1, HLA-DQA1, HLA-DQB1, HLA-DRA, HLA-DRB1, HLA-DRB5, HLA-E, HLA-F, HLF, HMGB1, HMGCS2, HMGN1, HMGN2, HMOX1, HNMT, HNRNPA1, HNRNPA1L2, HNRNPA2B1, HNRNPA3, HNRNPC, HNRNPD, HNRNPDL, HNRNPH1, HNRNPK, HNRNPR, HNRNPUL1, HNRNPUL2, HOPX, HP, HPD, HPGD, HPN, HPR, HPX, HRG, HSD11B1, HSD17B13, HSD17B4, HSD17B6, HSDL2, HSH2D, HSP90AB1, HSP90B1, HSPA1A, HSPA5, HSPA8, HSPB1, HSPD1, HYAL2, ID1, ID2, ID3, IDH1, IDH2, IDI1, IDS, IER2, IER3, IFI16, IFI27, IFI44L, IFI6, IFITM1, IFITM10, IFITM2, IFITM3, IFNG, IFNGR1, IGF2, IGFBP1, IGFBP2, IGFBP4, IGFBP7, IKZF1, IKZF2, IKZF3, IL13RA1, IL16, IL18RAP, IL1B, IL1R1, IL1RAP, IL1RN, IL27RA, IL2RB, IL2RG, IL32, IL33, IL33R, IL4R, IL6R, IL6ST, INHBB, INPP4A, INPP5D, INSIG1, INSR, IPCEF1, IQGAP1, IQGAP2, IRAG2, IRAK3, IRF1, IRF2BP2, IRF2BPL, IRF8, ISG20, ITGA1, ITGA4, ITGA5, ITGAL, ITGAM, ITGB1, ITGB2, ITGB5, ITIH1, ITIH2, ITIH3, ITK, ITM2A, ITM2B, ITPKB, ITPRIP, ITSN1, JADE1, JAK1, JARID2, JCHAIN, JMJD1C, JOSD1, JUN, JUNB, JUND, JUP, KANSL1, KAT6A, KCNAB2, KCTD10, KCTD12, KCTD3, KDM2A, KDM5A, KDR, KIF21B, KLF10, KLF12, KLF13, KLF15, KLF4, KLF6, KLF7, KLF9, KLKB1, KLRB1, KLRC1, KLRC2, KLRD1, KLRF1, KLRG1, KLRK1, KMT2A, KMT2E, KNG1, KRT18, KRT7, KRT8, KTN1, LAMA5, LAMB2, LAMP2, LAPTM4A, LAPTM5, LASP1, LAT2, LAX1, LBH, LCK, LCP1, LCP2, LDB2, LDHA, LDHB, LEAP2, LECT2, LEPR, LEPROT, LEPROTL1, LGALS4, LGMN, LIFR, LIMCH1, LIMD2, LIPC, LITAF, LMAN1, LMNA, LMO4, LNPEP, LONP2, LPCAT1, LPIN1, LPXN, LRCH3, LRG1, LRP10, LSM14A, LSP1, LST1, LTBR, LUC7L3, LY9, LYST, LYVE1, MACF1, MAF1, MAFB, MAGI1, MALT1, MAN1A2, MAN1C1, MAOA, MAOB, MAP1B, MAP1LC3B, MAP3K8, MAPK1, MAPKAPK2, MAPRE1, MAPRE2, MARCKS, MARCKSL1, MASP1, MAST4, MAT1A, MAT2B, MATK, MATR3, MAX, MBD2, MBNL1, MBNL2, MBP, MCAM, MCTP2, MDM4, MECP2, MEF2C, METRNL, METTL9, MEX3C, MGAT4A, MGLL, MGP, MGST1, MGST2, MIMS2, MKRN1, MLLT6, MLXIPL, MMRN2, MMUT, MOB1A, MOB3A, MPC1, MPC2, MPDZ, MPEG1, MPST, MRC1, MRO, MS4A6A, MS4A7, MSL2, MSMO1, MSN, MST1, MT1E, MT1F, MT1G, MT1M, MT1X, MT2A, MTARC2, MTHFD1, MTHFS, MTSS1, MTTP, MTUS1, MUC6, MYADM, MYBL1, MYC, MYCBP2, MYCT1, MYH10, MYH9, MYL12A, MYLIP, MYLK, MYO10, MYO1B, MYO1C, MYO1F, MYO6, MYOM2, NAA16, NAA50, NADK2, NAMPT, NAP1L4, NAV2, NBEAL2, NBN, NCAM1, NCK2, NCKAP1, NCKAP1L, NCOA1, NCOA7, NCOR2, NCR1, NDRG1, NDRG2, NDUFC1, NECTIN2, NEK7, NELFCD, NET1, NFATC2, NFE2L1, NFIA, NFIB, NFIC, NFKBIA, NFKBIZ, NHERF1, NHERF2, NIBAN1, NIBAN2, NID1, NIN, NIPBL, NKG7, NLRC3, NLRP2, NMUR1, NNMT, NOL4L, NOP53, NOSTRIN, NOTCH4, NPC2, NPDC1, NR0B2, NR2F1, NR2F2, NR3C1, NR4A2, NR5A2, NRP1, NRP2, NSD1, NSD3, NUAK1, NUCB2, NUDT16, NUP210, NUPR1, OAZ1, OCLN, OFD1, OGA, OGT, OIT3, OPTN, ORM1, ORM2, OSBPL2, OSBPL3, OSTF1, OTULIN, P2RX5, P2RY11, PABPC1, PABPC3, PAFAH2, PAH, PALM2AKAP2, PAPSS2, PARP15, PARP8, PARVG, PAXX, PBLD, PBXIP1, PCBD1, PCED1B, PCK1, PCK2, PCM1, PCNX1, PCYOX1, PDCD4, PDE2A, PDE4A, PDE7A, PDIA5, PDK4, PDLIM1, PDLIM5, PEA15, PEBP1, PECAM1, PECR, PELI1, PER1, PERP, PFN1, PGRMC1, PHACTR2, PHC2, PHF20, PHGDH, PHIP, PHLDA1, PHYH, PIEZO2, PIK3AP1, PIK3CD, PIK3IP1, PIK3R1, PIK3R5, PIM2, PIM3, PIP4K2A, PIPOX, PITPNB, PITPNC1, PKHD1, PLA2G2A, PLAAT4, PLAC8, PLAUR, PLCG2, PLCH2, PLCL2, PLEK, PLEKHA2, PLEKHF1, PLG, PLIN2, PLIN5, PLOD2, PLPP3, PLS3, PLSCR1, PLTP, PLXDC2, PMAIP1, PMEPA1, PNN, PNRC1, PNRC2, POLR2K, PON1, PON3, POR, PPARGC1A, PPFIBP1, PPIA, PPM1B, PPP1R12A, PPP1R16B, PPP1R18, PPP1R1A, PPP1R2, PPP2R2B, PPP2R5C, PPP2R5E, PPP4R3A, PRCP, PRDM1, PRDM2, PRDX3, PRDX6, PREX1, PRF1, PRG4, PRKACB, PRKCB, PRKCH, PRKCQ, PROC, PROS1, PROX1, PROZ, PRPF38B, PRRC2B, PRRC2C, PRRG4, PRSS23, PRXL2A, PSAP, PSAT1, PSD4, PSIP1, PSMB10, PSMB8, PSMB9, PSME1, PSME3, PSTPIP1, PTBP3, PTDSS1, PTGDR, PTGER2, PTGER4, PTGR1, PTK2B, PTMA, PTMS, PTP4A1, PTP4A2, PTPN12, PTPN2, PTPN22, PTPN4, PTPN7, PTPRA, PTPRB, PTPRC, PTPRCAP, PTPRF, PTTG1IP, PVRIG, PXDC1, PXDN, PYHIN1, QPRT, RAB13, RAB27A, RAB29, RAB31, RAB8B, RAB9A, RABGAP1L, RAC1, RAC2, RACK1, RAD21, RALBP1, RAN, RAP1A, RAP1B, RAP1GDS1, RAPGEF1, RAPGEF5, RARRES2, RASA1, RASA2, RASAL3, RASGRP1, RASIP1, RASSF5, RBL2, RBM26, RBM3, RBM38, RBM39, RBM47, RBM8A, RBP1, RBP4, RBPMS, RC3H1, RC3H2, RCAN1, RCL1, RDX, REEP6, REL, RELN, RESF1, RETREG1, RGL1, RGN, RGS1, RHOA, RHOB, RHOH, RHOQ, RHOU, RIDA, RIN3, RIPOR2, RNASE1, RND3, RNF115, RNF125, RNF128, RNF130, RNF213, RNF44, ROBO4, ROCK2, RORA, RPGR, RPL10, RPL10A, RPL10L, RPL11, RPL12, RPL13, RPL13A, RPL14, RPL15, RPL17, RPL18, RPL18A, RPL19, RPL21, RPL23, RPL23A, RPL24, RPL26, RPL27, RPL27A, RPL28, RPL29, RPL3, RPL30, RPL31, RPL32, RPL34, RPL35, RPL35A, RPL36, RPL36A, RPL36AL, RPL37, RPL37A, RPL38, RPL39, RPL4, RPL41, RPL5, RPL6, RPL7, RPL7A, RPL7L1, RPL8, RPL9, RPLP0, RPLP1, RPLP2, RPS10, RPS11, RPS12, RPS13, RPS14, RPS15, RPS15A, RPS16, RPS17, RPS18, RPS19, RPS2, RPS20, RPS23, RPS24, RPS25, RPS26, RPS27, RPS27A, RPS27L, RPS28, RPS29, RPS3, RPS3A, RPS4X, RPS4Y1, RPS5, RPS6, RPS6KA3, RPS7, RPS8, RPS9, RPSA, RRBP1, RSBN1L, RSF1, RSRP1, RTN4, RUBCN, RUNX2, RUNX3, S100A10, S100A11, S100A16, S100PBP, S1PR5, SAA1, SAA2, SAA4, SACM1L, SAMD3, SAMD9, SAMD9L, SARAF, SASH1, SASH3, SAT1, SAT2, SATB1, SCARB2, SCML4, SCP2, SDC1, SDC2, SDC4, SDHB, SDS, SEC14L1, SEC62, SELENBP1, SELPLG, SEMA4D, SEMA6A, SEPTIN1, SEPTIN6, SEPTIN7, SEPTIN9, SERPINA1, SERPINA11, SERPINA3, SERPINA4, SERPINA5, SERPINA6, SERPINC1, SERPIND1, SERPINE1, SERPINF1, SERPINF2, SERPING1, SERPINH1, SESN1, SET, SETD7, SETX, SF3A1, SF3B1, SFMBT2, SFRP5, SGK1, SH2D1A, SH2D1B, SH2D2A, SH3BGRL2, SH3BGRL3, SH3BP1, SH3BP4, SH3KBP1, SHANK3, SHFL, SHISA5, SHMT1, SIDT1, SIPA1, SKAP1, SKAP2, SLA, SLA2, SLAMF6, SLAMF7, SLC10A1, SLC12A2, SLC12A7, SLC13A5, SLC15A4, SLC17A4, SLC17A9, SLC22A1, SLC25A13, SLC25A37, SLC25A4, SLC27A2, SLC27A3, SLC27A5, SLC2A2, SLC35E2B, SLC37A4, SLC38A1, SLC38A2, SLC38A3, SLC38A4, SLC39A14, SLC40A1, SLC44A2, SLC7A2, SLCO2B1, SLFN13, SLFN5, SLPI, SMAD6, SMAP2, SMARCA2, SMG1, SMIM14, SNRPB, SNTB2, SNX20, SNX9, SOCS1, SOCS2, SOCS3, SOD1, SOD2, SON, SORBS1, SORBS2, SORD, SORL1, SOX4, SOX9, SP100, SP110, SP140, SP4, SPARC, SPARCL1, SPATA13, SPATS2L, SPINT2, SPN, SPOCK2, SPON2, SPP1, SPP2, SPRY2, SPRY4, SPTBN1, SREK1, SRGAP1, SRGN, SRPK2, SRSF2, SRSF5, SRSF7, SSH2, SSR2, ST13, ST3GAL1, ST3GAL6, ST6GAL1, ST8SIA4, STAB1, STAB2, STAG2, STAT4, STC1, STIM1, STIM2, STK10, STK17A, STK17B, STK26, STK39, STK4, STOM, STT3B, SUB1, SUGP2, SULT1A1, SULT2A1, SUN2, SYK, SYNRG, SYTL1, SYTL2, SYTL3, TACC1, TACSTD2, TAF7, TAGAP, TAOK3, TAP1, TAPBP, TAT, TAX1BP1, TBC1D10C, TBCC, TBL1XR1, TBX21, TC2N, TCEA3, TCEAL4, TCEAL9, TCF4, TCF7L1, TCF7L2, TCIM, TCIRG1, TDO2, TEAD1, TENT4B, TENT5A, TENT5C, TERF1, TERF2IP, TES, TET2, TF, TFPI, TFPI2, TFR2, TGFB1, TGFBI, TGFBR2, TGM2, THBD, THBS1, THEMIS2, TIAL1, TIE1, TIGIT, TIMP1, TIMP2, TIMP3, TINAGL1, TIPARP, TJP1, TJP2, TLCD4, TLE1, TLE5, TLN1, TLR2, TM4SF1, TM4SF4, TMA7, TMBIM6, TMC6, TMC8, TMEM123, TMEM14C, TMEM176A, TMEM176B, TMEM205, TMEM37, TMEM71, TMF1, TMIGD2, TMSB10, TMSB4X, TMT1A, TMX4, TNF, TNFAIP2, TNFAIP3, TNFAIP8, TNFRSF10B, TNFRSF12A, TNFRSF1B, TNFSF14, TNK2, TNRC6B, TNRC6C, TNS1, TNS2, TOB1, TOMM7, TOP1, TOR1AIP2, TOX, TOX2, TP53I11, TP53INP1, TPM3, TPM4, TRAF5, TRAPPC1, TRAPPC2, TRAT1, TRIB1, TRIM14, TRIM22, TRIM33, TRIM56, TSC22D1, TSC22D3, TSHZ2, TSPAN14, TSPAN18, TSPAN3, TSPAN32, TSPAN6, TSPOAP1, TST, TTC13, TTC39B, TTN, TTR, TUBB6, TUT4, TXK, TXN, TXNIP, TYK2, TYROBP, UACA, UBA52, UBALD2, UBASH3B, UBB, UBE2D2, UBE2D3, UCP2, UGCG, UGT2B10, UGT2B15, UGT2B4, UGT2B7, UHMK1, UNC13D, UPB1, UPP1, UQCRQ, USP13, USP28, UTRN, VAMP2, VAV1, VAV3, VCAN, VCL, VDAC1, VEGFA, VIM, VKORC1, VMP1, VNN1, VPS13C, VPS37B, VSIG4, VTN, VWF, WAC, WARS1, WAS, WDR1, WDR26, WDR82, WEE1, WIPF1, WNK1, WSB1, WWTR1, XCL1, XCL2, XPO1, XPO6, YARS1, YBX3, YPEL1, YPEL3, YPEL5, YWHAB, YWHAE, YWHAZ, YY1, ZAP70, ZBED4, ZBTB1, ZBTB20, ZBTB38, ZC3H12A, ZC3H13, ZC3H6, ZC3HAV1, ZFAND5, ZFHX3, ZFP36, ZFP36L2, ZKSCAN1, ZNF207, ZNF292, ZNF331, ZNF462, ZNF554, ZNF609, ZNF831, ZNF90
Column: EMS83302-supplement-Suppl_Data_Table_1.xls-Cluster_5-GeneSymbol
Caption: (MaVECs), hepatic stellate cells and myofibroblasts, Kupffer cells, and immune cells (Fig. 1b-d and **Supplementary Data Table 1**)

Genes (1404): A1BG, A1CF, AADAC, ABAT, ABCA1, ABI3, ABLIM1, ABLIM3, ACAA2, ACADM, ACADSB, ACAT1, ACER3, ACSM2A, ACSM5, ACTB, ACTG1, ACTN4, ACTR2, ADA2, ADAM28, ADAMTS2, ADAMTS4, ADAP2, ADD3, ADGRE2, ADGRF5, ADGRG1, ADGRL4, ADH1A, ADH1B, ADH4, ADH6, ADI1, ADIPOR1, ADM, ADORA3, AFDN, AFM, AGT, AGXT, AHNAK, AHR, AHSG, AIF1, AKAP12, AKAP13, AKR1B1, AKR1C1, AKR1C2, AKR1C4, AKR1D1, ALAS1, ALB, ALDH1A1, ALDH1L1, ALDH2, ALDH3A2, ALDH3B1, ALDH6A1, ALDH7A1, ALDH8A1, ALDOA, ALDOB, ALOX15B, ALOX5, AMBP, AMOTL2, AMPD2, ANG, ANGPTL3, ANGPTL4, ANKRD22, ANPEP, ANXA1, ANXA4, ANXA5, AOAH, AOX1, AP1B1, AP1S2, AP2A2, APBB1IP, APCS, APLP2, APOA1, APOA2, APOA5, APOB, APOBEC3A, APOC1, APOC3, APOC4, APOF, APOH, APOLD1, APOM, APP, AQP1, AQP3, AQP9, AR, AREG, ARG1, ARHGAP18, ARHGAP29, ARHGAP30, ARHGAP4, ARHGDIB, ARHGEF2, ARHGEF26, ARL11, ARL4A, ARL4C, ARPC1B, ARPC2, ARPC3, ARPC4, ARPC5, ARRB2, ASAH1, ASGR1, ASGR2, ASS1, ATF5, ATG16L2, ATP1B3, ATP2B1, ATP2B4, ATP5IF1, ATP5MC2, ATP5PF, ATP6AP1, ATP6AP2, ATP6V0B, ATP6V0D1, ATP6V1A, ATP6V1B2, ATP6V1F, AXL, AZGP1, B2M, BAAT, BASP1, BAZ1A, BCAT1, BCHE, BCL11B, BCL2A1, BHMT, BHMT2, BICC1, BKGD, BLOC1S1, BLVRA, BLVRB, BNIP3, BNIP3L, BRI3, BTG1, BTK, BTNL9, BZW1, C11orf96, C1QA, C1QB, C1QC, C1QTNF1, C1R, C1S, C1orf162, C1orf54, C2, C2orf68, C3, C3AR1, C4BPA, C4BPB, C5, C5AR1, C5AR2, C6, C7, C8A, C8B, C9, CA2, CALD1, CALHM6, CALM1, CALM2, CALM3, CAMK1D, CAMK2N1, CAP1, CAPN2, CAPZA1, CAPZB, CAT, CAV1, CAV2, CAVIN2, CBLB, CCDC170, CCDC88A, CCL3L3, CCL4, CCL4L2, CCL5, CCN1, CCR1, CCSER2, CD14, CD163, CD180, CD2, CD209, CD24, CD247, CD300A, CD33, CD37, CD3D, CD3E, CD4, CD53, CD59, CD5L, CD6, CD63, CD69, CD7, CD81, CD83, CD84, CD86, CD8A, CD93, CD96, CDC42, CDH1, CDKN1C, CDO1, CEBPB, CEBPD, CELF1, CELF2, CEMIP2, CEP170, CEP350, CES1, CES2, CETP, CFB, CFD, CFH, CFHR1, CFHR3, CFI, CFL1, CFL2, CFP, CHP1, CHST15, CHST4, CIITA, CITED4, CLDN1, CLEC12A, CLEC14A, CLEC2D, CLEC4E, CLEC4G, CLEC4M, CLEC7A, CLIC1, CLIC2, CLN8, CLTC, CLU, CMBL, CMC1, CMIP, CMKLR1, CMTM6, CMTM7, CNBP, CNDP2, CNN3, CNOT6L, CNPY3, CNTRL, COBLL1, COL18A1, COL4A1, COL4A2, COLGALT1, COMMD9, CORO1B, COTL1, COXFA4, CP, CPB2, CPM, CPN2, CPS1, CPVL, CREG1, CRHBP, CRIM1, CRIP2, CRP, CRTAP, CSF1R, CSF3R, CSK, CST3, CST7, CSTA, CSTB, CTSB, CTSC, CTSD, CTSH, CTSL, CTSS, CTSW, CTTNBP2NL, CUX1, CXADR, CXCL10, CXCL12, CXCL16, CXCL3, CXCL6, CXCL8, CXCL9, CXCR6, CYB5A, CYBA, CYBB, CYFIP1, CYFIP2, CYP1A2, CYP27A1, CYP2A13, CYP2B6, CYP2C19, CYP2C8, CYP2C9, CYP2E1, CYP3A4, CYP3A5, CYP3A7-CYP3A51P, CYP4A11, CYP4F3, CYP8B1, CYRIA, CYRIB, CYTH4, DAB2, DBNDD2, DBNL, DCAF7, DCPS, DCXR, DDAH2, DDX10, DDX17, DDX6, DDX60L, DECR1, DEFB1, DENND3, DENND4B, DEPP1, DHCR24, DHTKD1, DICER1, DIP2A, DLC1, DMXL2, DNAJB1, DNASE1L3, DNASE2, DOCK2, DOCK5, DOK2, DPYD, DPYS, DPYSL2, DSE, DSP, DST, DSTN, DUSP2, DUSP5, DUSP6, EBI3, ECH1, ECHDC2, ECHS1, ECI2, EDN1, EEF1A1, EEF1B2, EEIG1, EFHD2, EFNB2, EGFL7, EGR1, EHHADH, EIF2AK4, EMB, EMILIN2, EML4, EMP1, EMP2, ENG, EOMES, EPAS1, EPB41L2, EPB41L3, EPHX1, EPN1, EPSTI1, ERN1, ERRFI1, ETFB, ETS1, ETV5, EVI2A, EVI2B, F12, F13A1, F2, F2R, F5, F8, F9, FABP1, FABP5, FAM107A, FAM107B, FAM117B, FAM53B, FBLIM1, FBP1, FCER1G, FCGBP, FCGR1A, FCGR2A, FCGR3A, FCGRT, FCHO2, FCHSD2, FCMR, FCN1, FCN2, FCN3, FERMT2, FERMT3, FES, FEZ2, FGA, FGB, FGD2, FGD4, FGFR1, FGFR2, FGG, FGL1, FGL2, FGR, FILIP1L, FKBP15, FKBP1A, FKBP5, FLNB, FLT1, FLT4, FLVCR2, FMN1, FMNL2, FMO3, FMO5, FN1, FNBP1, FNIP2, FOLR2, FOXN3, FOXO1, FOXO3, FOXRED2, FPR1, FPR3, FRMD4A, FRMD4B, FSCN1, FTCD, FTH1, FTL, FUCA1, FYB1, FYN, G6PC1, GABARAPL1, GADD45A, GADD45B, GADD45G, GAS7, GASK1B, GATM, GBP1, GBP2, GC, GCA, GCLC, GCNT1, GFRA2, GGH, GIMAP4, GIMAP7, GJB1, GLRX, GLUD1, GLUL, GLYAT, GLYATL1, GM2A, GMFG, GNAI2, GNAQ, GNAS, GNB1, GNB4, GNLY, GNPDA1, GNS, GOLGA8B, GOT1, GOT2, GPNMB, GPR155, GPR171, GPR183, GPR34, GPR82, GPT2, GPX1, GRB10, GRB2, GRHPR, GRINA, GRK2, GRK3, GRN, GSN, GSTA1, GSTA2, GTF2I, GZMA, GZMB, GZMH, GZMK, H3-3A, H4C3, HAAO, HABP2, HAMP, HAO1, HAO2, HBA2, HBB, HBEGF, HCK, HCLS1, HCST, HEBP2, HEG1, HERPUD1, HES1, HGD, HIGD1A, HINT1, HK3, HLA-A, HLA-B, HLA-DMA, HLA-DMB, HLA-DPA1, HLA-DPB1, HLA-DQA1, HLA-DQB1, HLA-DRA, HLA-DRB1, HLA-DRB5, HLA-E, HLF, HM13, HMGCS2, HMOX1, HNMT, HP, HPD, HPGD, HPN, HPR, HPX, HRG, HSBP1, HSD11B1, HSD17B13, HSD17B6, HSPA1A, HSPA6, HSPB1, HSPD1, HSPE1, HVCN1, HYAL2, ICA1L, ICOSLG, ID1, ID2, IDH2, IER3, IER5, IER5L, IFI44L, IFI6, IFIT3, IFITM1, IFITM2, IFITM3, IFNGR1, IFNGR2, IGF2, IGFBP1, IGFBP2, IGFBP4, IGFBP7, IGSF21, IGSF6, IKZF1, IKZF3, IL10, IL10RA, IL10RB, IL13RA1, IL17RA, IL18, IL1B, IL1R1, IL1RAP, IL27RA, IL2RB, IL2RG, IL32, IL33, IL33R, IL4R, IL6ST, IL7R, INSIG1, IQGAP1, IRAK3, IRF2, IRF5, IRF8, IRS2, ISG20, ITGA1, ITGA5, ITGAM, ITGAX, ITGB1, ITGB2, ITIH1, ITIH2, ITIH3, ITK, ITM2A, ITM2B, ITPR2, ITPRIP, ITPRIPL2, ITSN1, ITSN2, JAK2, JARID2, JCHAIN, JDP2, JPT1, JUND, KAT6A, KCNAB2, KCNE3, KCNMA1, KCTD12, KDR, KHSRP, KIAA0930, KLF15, KLF2, KLF4, KLF6, KLF9, KLHL6, KLHL8, KLRB1, KLRD1, KLRF1, KLRG1, KLRK1, KMT2A, KNG1, KRT18, KRT7, KRT8, LAIR1, LAMP1, LAPTM5, LARP1, LBH, LCK, LCP1, LCP2, LDB2, LDHA, LEAP2, LECT2, LGALS3, LGALS4, LGALS9, LGMN, LIFR, LILRA2, LILRB1, LILRB2, LILRB3, LILRB4, LILRB5, LIMCH1, LIMD2, LIMS1, LIPA, LITAF, LONP2, LPAR6, LPCAT2, LPIN2, LRG1, LRP1, LRRC25, LRRFIP1, LRRK2, LST1, LTB, LY6E, LY86, LY96, LYL1, LYN, LYVE1, LYZ, MACF1, MACROH2A1, MAF, MAFB, MAFF, MAFG, MAGI1, MAN1A2, MAOA, MAOB, MAP3K3, MAP3K8, MARCHF1, MARCKS, MARCKSL1, MARCO, MAST4, MAT1A, MBNL2, MCAM, MCOLN1, MCTP1, MEF2A, MERTK, METRNL, MFSD1, MGAT1, MGP, MGST1, MILR1, MIS18BP1, MITF, MKNK1, MLXIP, MLXIPL, MMP19, MMRN2, MMUT, MNDA, MOB1A, MPC1, MPC2, MPDZ, MPEG1, MPP1, MRC1, MRC2, MS4A4A, MS4A6A, MS4A7, MSMO1, MSN, MSR1, MST1, MT1E, MT1F, MT1G, MT1M, MT1X, MT2A, MTHFD1, MTHFR, MTHFS, MTPN, MTSS1, MTTP, MTUS1, MUC6, MX1, MX2, MYBL1, MYCBP2, MYCT1, MYD88, MYH9, MYL12A, MYL12B, MYLK, MYO10, MYO1B, MYO1F, MYO5A, MYO6, MYO9B, NAAA, NADK, NADK2, NAGA, NAGK, NAIP, NAMPT, NAP1L1, NCF1, NCF2, NCF4, NCKAP1L, NCOA4, NCOA7, NCOR2, NEDD9, NFAM1, NFIA, NFIB, NFKBIA, NFKBIZ, NHERF1, NID1, NINJ1, NIPSNAP1, NKG7, NLRP3, NNMT, NOL9, NOP53, NOSTRIN, NOTCH4, NPC2, NPL, NR2F1, NR2F2, NR4A2, NRROS, NUDT16, NUDT3, OAS1, OAS2, OAS3, OAZ1, OAZ2, ODF2L, OGFRL1, OIT3, OLFML2B, OPTN, ORAI2, ORM1, ORM2, P2RX7, P2RY1, P2RY13, PABPC1, PABPC4, PACSIN2, PAG1, PAH, PAK2, PALM2AKAP2, PARP14, PARP8, PARVG, PAWR, PBLD, PCBD1, PCK1, PDCD4, PDE2A, PDE7A, PDGFC, PDIA5, PDK4, PDLIM1, PEA15, PEBP1, PECAM1, PELI1, PER1, PERP, PFDN5, PFKL, PFN1, PGRMC1, PHACTR1, PHC2, PHLDA1, PHYH, PICALM, PIK3AP1, PIK3IP1, PIK3R1, PILRA, PIP4K2A, PIPOX, PITPNC1, PKM, PLA2G2A, PLA2G7, PLAAT4, PLAUR, PLCB2, PLD3, PLEK, PLEKHA2, PLEKHB2, PLEKHO1, PLEKHO2, PLG, PLIN2, PLIN5, PLPP3, PLS3, PLTP, PLXDC2, PMEPA1, PNPLA6, POLR2J3, PON1, PON3, POU2F2, PPARGC1A, PPFIBP1, PPP1R9B, PPP2R5C, PPT1, PRDM1, PRDX6, PREX1, PRF1, PRG4, PRKCB, PRKCD, PRKCH, PROC, PROX1, PRPF38B, PRPF40A, PRR13, PRRC2C, PRSS23, PSAP, PSAT1, PSMC4, PSTPIP2, PTAFR, PTBP3, PTEN, PTGR1, PTK2B, PTMA, PTMS, PTP4A1, PTPN18, PTPN6, PTPRB, PTPRCAP, PTPRE, PXDN, PYCARD, PYHIN1, QKI, RAB10, RAB20, RAB31, RAB7A, RAB8A, RAC1, RAC2, RACK1, RALBP1, RAP1A, RAP2B, RAPGEF5, RARRES2, RASGEF1B, RASSF4, RB1, RBM25, RBM47, RBP4, RBP7, RBPJ, RBPMS, RCL1, RCSD1, REEP6, REL, RELT, RESF1, RETREG1, RGL1, RGN, RGS1, RGS10, RGS18, RGS19, RGS2, RHBDF2, RHOA, RHOB, RHOG, RHOH, RHOQ, RIDA, RILPL2, RIN2, RIN3, RNASE1, RNASE6, RNASEK, RNASET2, RNF125, RNF128, RNF13, RNF130, RNF141, RNF144B, RNF149, RNF213, RNH1, ROCK1, RORA, RPGR, RPL10A, RPL13A, RPL17, RPL18, RPL21, RPL23A, RPL24, RPL26, RPL27, RPL3, RPL30, RPL31, RPL32, RPL35A, RPL36AL, RPL37, RPL4, RPL41, RPL5, RPL6, RPL7, RPL7A, RPLP0, RPS10, RPS12, RPS14, RPS15A, RPS17, RPS18, RPS20, RPS25, RPS26, RPS27, RPS27A, RPS29, RPS3, RPS3A, RPS4X, RPS5, RPS6, RPS7, RPS9, RPSA, RRBP1, RSL1D1, RTN3, RUBCN, RUFY3, RUNX3, S100A11, S100A16, SAA1, SAA2, SAA4, SAMHD1, SAMSN1, SAP30, SARAF, SAT1, SATB1, SBDS, SC5D, SCAMP2, SCARB2, SCIMP, SCML4, SCN1B, SCP2, SDC1, SDC2, SDC3, SDC4, SDCBP, SDS, SECTM1, SELENBP1, SELPLG, SEMA6A, SERAC1, SERF2, SERPINA1, SERPINA3, SERPINA4, SERPINA5, SERPINA6, SERPINB6, SERPINC1, SERPIND1, SERPINE1, SERPINF1, SERPINF2, SERPING1, SFRP5, SFT2D2, SGK1, SGSM1, SH2B3, SH2D1A, SH2D2A, SH3BGRL, SH3BGRL3, SH3BP2, SH3PXD2B, SH3TC1, SHANK3, SHTN1, SIRPA, SKAP2, SLA, SLAMF6, SLAMF8, SLC10A1, SLC11A1, SLC12A2, SLC15A3, SLC17A4, SLC1A3, SLC22A1, SLC27A2, SLC27A5, SLC2A2, SLC2A3, SLC31A2, SLC35E3, SLC38A1, SLC38A2, SLC38A4, SLC38A7, SLC39A14, SLC40A1, SLC43A2, SLC48A1, SLC4A7, SLC7A7, SLC7A8, SLC8A1, SLC8B1, SLCO2B1, SLFN5, SMAP2, SMIM14, SMS, SNRK, SNTB2, SNX10, SNX2, SNX5, SNX6, SNX9, SOCS2, SOCS3, SOD1, SORBS2, SORD, SOX4, SPARC, SPARCL1, SPI1, SPOCK2, SPON2, SPOP, SPP1, SPP2, SPRED1, SPRY1, SPRY4, SPTBN1, SPTLC2, SRGAP1, SRGAP2B, SRGAP2C, SRGN, ST6GAL1, STAB1, STAB2, STAT1, STAT6, STC1, STK10, STK17A, STOM, STX7, SUB1, SULT2A1, SUSD6, SWAP70, SYK, SYNE1, SYNE2, SYNGR2, SYTL3, TACC1, TACSTD2, TAOK3, TASL, TAT, TBXAS1, TC2N, TCF25, TCF7L2, TCIM, TCIRG1, TDO2, TEAD1, TERF2IP, TF, TFEC, TFPI, TGFB1, TGFBI, TGFBR2, TGFBR3, TGM2, TGOLN2, THEMIS2, TIE1, TIMP3, TINAGL1, TJP1, TKT, TLCD4, TLE1, TLN1, TLR2, TLR4, TLR5, TM4SF1, TM4SF4, TMA7, TMBIM6, TMEM106A, TMEM176A, TMEM176B, TMEM219, TMIGD3, TMSB10, TMSB4X, TNFAIP2, TNFRSF12A, TNFRSF1B, TNFRSF21, TNFSF12, TNFSF13B, TNFSF14, TNRC6C, TOB1, TOMM7, TOP1, TOR1AIP2, TP53INP1, TPM3, TPP1, TPT1, TRAT1, TRIM14, TRIM38, TRPS1, TSC22D1, TSHZ2, TSPAN14, TST, TTR, TTYH3, TUBA4A, TUBB, TXN, TYMP, TYROBP, UBB, UBE2L6, UCP2, UGCG, UGP2, UGT2B10, UGT2B15, UGT2B4, UGT2B7, UNC93B1, UPB1, UQCRQ, USP4, USP53, VAMP8, VASP, VCAM1, VCAN, VEGFA, VIM, VMO1, VMP1, VPS35, VSIG4, VSIR, VTN, VWF, WAC, WAS, WASF2, WASHC4, WDFY2, WEE1, WNK1, WSB1, WWTR1, XKR4, YBX1, YES1, YPEL2, YPEL3, YWHAB, ZBTB20, ZBTB7A, ZC3H13, ZEB1, ZEB2, ZFAND5, ZFHX3, ZFP36L1, ZFP36L2, ZMYND8, ZNF106, ZNF385A, ZNF556, ZNF562, ZNF90, ZRSR2, ZYX
Column: EMS83302-supplement-Suppl_Data_Table_1.xls-Cluster_6-GeneSymbol
Caption: (MaVECs), hepatic stellate cells and myofibroblasts, Kupffer cells, and immune cells (Fig. 1b-d and **Supplementary Data Table 1**)

Paper: PMC6687507 (part 4 of 10)
